Gene lists read by software from the paper's tables and supplementary files (Rummagene). Names were converted to human gene symbols, whatever the organism studied; row order is not kept.

Genes (5): CYP1A2, CYP2C19, CYP2C9, CYP2D6, CYP3A4
Column: 12936_2021_Article_3617.nxml--CYP
Caption: CYP1A2, 2C9, 2C19, 2D6, 3A4 are the five most common isoforms of the cytochrome P4**5**  Summary of inhibition of CYP450 by (r)-SJ733 and (r)-SJ311CYP1A2CYP2C9CYP2C19CYP2D6CYP3A4

Paper: PMC7893776
